Paper: PMC8883533
Source: Rummagene, which extracts columns of genes from supplementary tables. Genes are given as human symbols even where the study used another organism, and not in the table's order.

Column: 2020_265777_ZAPATKA_TABS4.xlsx-Sheet1-GENE
Genes (284): A4GNT, ABCA13, ABCC9, ABL1, ABTB2, ACACB, ACE, ACTC1, ADAR, ADARB2, AFAP1L1, AK7, AKAP13, ALMS1, ANKRD30A, ANKRD55, ANKS1A, ANO1, ANO5, ANP32D, APBA1, APIP, ARHGEF10, ATG12, ATM, ATOSA, ATP13A3, ATP2C2, AXDND1, BDH1, BFSP1, BIRC3, BLVRB, BRCC3, BSN, BTBD16, BTBD3, C6, CACNA1G, CACNA2D1, CACNG4, CAMK1, CAPN11, CAPN13, CCDC126, CDH16, CENPT, CLEC1B, CLPX, CNDP2, COBL, COL23A1, CRACD, CRIM1, CSMD3, CUX1, CYP4F3, DAAM2, DAPK1, DCAF8L1, DESI2, DHRS7B, DLGAP2, DNAH3, DNAH8, DNAH9, DST, EBLN1, EFEMP1, EGFR, EGR2, EHBP1L1, EIF2AK4, EPB41L3, EPHA4, ERCC5, F5, FAM47A, FBN1, FBXO9, FKBP2, FKBP6, FLNA, GALC, GALE, GALNT15, GALNT18, GCN1, GEMIN5, GFRA2, GJA1, GPATCH4, GPER1, GRM7, GSTZ1, GUCY1A1, HINT1, HKDC1, ICAM1, ICAM3, IL36R, INO80, IRF4, IRX5, ITGA2B, JPH1, KCNA5, KCNH8, KCNJ9, KCNK3, KCNMA1, KIAA1210, KIF16B, KIF4A, KLB, KLKB1, KRT14, KRTAP9-1, LAD1, LARP1B, LCOR, LPIN1, LRP1B, LRP2, LRRC37B, LRRTM3, LZTR1, MAB21L4, MACF1, MAEA, MAP3K12, MAP3K13, MAP4K4, MARK2, MC5R, MDGA1, MDH1B, MED19, MEGF8, MGA, MMP20, MORC4, MPP7, MROH9, MTUS2, MYH2, MYO16, MYO1H, MYOCD, NAV2, NAV3, NDUFS2, NEK3, NFE2, NFKB1, NLRP13, NOS1, NR4A1, NRAS, NSUN3, NUDT10, NWD2, OGT, OR10G9, OR10V1, OR1Q1, OR2M3, OR51M1, OTUD4, OVCH1, PAMR1, PCDH15, PCDH18, PCDH7, PCDHA10, PDHX, PDILT, PER3, PGLYRP3, PHB2, PHF8, PHYH, PI4KA, PIK3C2G, PLCB1, PLCB4, PLEKHA5, PLOD2, PLPPR4, POLR2A, POU2F3, PP2D1, PPFIA2, PPP2R3A, PRB4, PREB, PRRG4, PSD2, PTCHD4, PTP4A3, PTPN13, PTPRD, R3HDM2, RAB24, RAD51AP2, RANBP9, RARRES2, RASSF6, RBM23, RFX7, RIMBP2, RIMKLA, ROBO2, ROBO3, RPS15, RRP9, RTL1, SAMHD1, SCN3A, SDK1, SEMA3G, SEMA7A, SEPTIN10, SERPINA7, SF3B1, SH2D2A, SH2D4B, SHC3, SHROOM3, SIGLEC5, SIRPA, SIX4, SLC22A2, SLC47A1, SLCO4C1, SLITRK5, SMARCA4, SMCO2, SMG1, SP110, SPEF2, SPEG, SPG11, SPG7, SRM, SUDS3, SULT2B1, SVIL, SYNE2, SYNPR, TAS2R7, THEMIS, THNSL1, TIPARP, TLR8, TMEM156, TMEM81, TNS1, TOE1, TOGARAM1, TRHDE, TRIOBP, TRO, TRPM4, TSPAN11, TTN, TUBGCP3, TUSC3, UNC13C, USP43, VGLL3, WDR33, WDR36, WWTR1, ZFHX4, ZFPM2, ZKSCAN2, ZNF208, ZNF354A, ZNF431, ZNF529, ZNF716, ZSCAN10, ZSWIM8
